Paper: PMC5033653 (part 4 of 20)
Gene lists read by software from the paper's tables and supplementary files (Rummagene). Names were converted to human gene symbols, whatever the organism studied; row order is not kept.

Column: NIHMS753666-supplement-2.xlsx-p1271-GENE_SYMBOLS
Genes (1482): UBR1, KIF1C, DCAF8L1, NHSL3, LCOR, FBXO38, NADSYN1, RGPD3, SAMD1, COL12A1, SHISAL1, FBN3, TRANK1, ATP9B, USP17L18, NUP188, SLC26A6, TMEM145, PCDHB14, ZNF229, CNTN6, DUSP1, SBSN, FBRS, MUC20, PSMF1, ZNF236, KIF13B, GTF2IRD2, SPINK7, CRISP2, ZNF844, ZBTB39, OR2AK2, IQSEC3, ZNF479, KCNH5, FETUB, TMEM130, TTC38, RADIL, EXTL3, C2CD5, PCDHB7, PLCZ1, PSMB9, BRD2, PNKP, PPEF2, KSR1, SMIM21, MUC5B, TRPV3, AHDC1, CASZ1, DRAXIN, C4orf50, SEC24C, MAGEB10, MRM3, GOLGA8A, WT1, FRAS1, ARL8B, USP54, DOK7, NFASC, PLEKHA4, PARG, PTCHD4, MUC12, H2AC6, ZNF20, EFCAB8, CECR2, LYG1, DYNC2I2, DTNBP1, PLCB3, FLVCR2, ZNF419, HSD17B4, RSPH1, GCNT2, FUT3, ATP6AP1, ERVV-2, WBP11, FOCAD, STK4, DNAH6, ENSA, POU2AF3, GALNS, ARAP3, RNF212, IL17RA, EP400, PCDHA1, RSPH6A, DHFR, ZNF580, CTR9, ATP9A, PCDHB4, FCRL1, UNC13A, FCGR2A, CDH22, KRTAP10-1, APOF, CTAGE8, CAST, MPRIP, ANXA11, MKNK2, ERMP1, EIF2B2, CDHR5, LILRB4, CCDC166, CACNA1A, E2F7, STAG3, ACOX1, ART4, PDYN, GIMAP7, DGKQ, KRTAP4-8, SACS, GALNT5, UGT2A3, RANGRF, CEP78, KRT3, BICRAL, IVL, KRT77, FLG, ALDH8A1, VCF2, MACF1, TBP, AHRR, DCANP1, SARM1, XYLT2, OPA1, PRR21, HS3ST6, SF3A2, TMEM175, DACT2, SLC35G5, SEPSECS, ROS1, SLC4A9, BICDL2, MYH9, ANKLE1, AGK, ARVCF, MLXIP, LHFPL5, FBXW10, DMRTC2, SCYL1, HPSE2, LRRC14, LTN1, ZNF423, CDC25B, LIAT1, HLA-DQB1, SPDYE1, ASB10, ZDHHC2, SPAG16, ZFP57, SORCS3, UGT2B15, ITGB6, PLIN4, SLC12A2, SIGIRR, TTC29, PTPRU, THBS4, ITGB7, NPIPB4, FAM47C, PRKDC, IFRD2, ERMN, PRG4, TYRO3, SLC26A11, PRELID1, HLA-C, RAE1, AASS, SLC5A6, UGCG, SCAF1, RPL14, PPP2R1B, HAS1, ABLIM3, SUSD1, CSMD3, GPRIN3, ZNF697, NOA1, GOLGA8J, COX19, STK3, MSH4, GFI1, CRK, MMGT1, JCAD, ANO10, ROPN1, SNX13, DUSP29, UBXN1, ATN1, GOLGA8M, ZNF488, ZNF354B, TM4SF18, IKBIP, M1AP, CAPN8, CFAP119, SACK1E, NFAT5, SIN3B, CRELD2, GOLGA8N, WWOX, NBPF12, FOXD4L5, SALL2, PJVK, SLA, ZFHX4, GPR63, OR10A2, FAM120B, IGLL5, ITGA5, NOP9, FBXL6, COL18A1, SCN4A, CHST1, MOG, GFRA2, HEBP2, SLAIN1, BUB1B, ZNF90, DUS1L, ZNF100, ZFHX3, TTN, NDUFB10, MYO1A, C14orf39, NLRC5, DCLRE1B, TRIB1, GPD2, RBM47, ANKRD50, ST6GALNAC1, NEFH, SLC6A19, CCL4, POM121L12, DLL1, GTF2IRD2B, JKAMP, TPRX1, EPPK1, PRX, MUC16, GSPT1, PLAA, AP3D1, MMP17, SPHK1, CHAT, AKR7A3, KRT39, ANAPC2, SELP, ZFP28, MAST4, PP2D1, IDE, KLHL10, SCAPER, PDGFC, CCDC82, VPS13B, CCNJ, FAM50A, MAGEC1, MS4A6A, ZNF205, ABCA13, PLEKHH3, PTPN21, PODNL1, LPIN3, MANEA, ARHGEF10L, LMTK3, TARBP2, TRPM4, CYP27A1, PCDHB2, KRTAP5-10, RALYL, MYL5, TTBK1, TEP1, ZNF623, ALOXE3, FSTL1, DAPK1, HRG, DDX27, PRAMEF22, NID2, AGAP5, NES, SLC22A12, C1QTNF4, DZANK1, HLA-DQA2, BCR, MUC19, POLR3A, ABCC3, GAB2, AMN, SLC44A5, ARHGEF35, PNPLA3, IFNA7, KRT15, C9orf43, ZNF345, ZNF395, KLHL3, ZDHHC4, MAP2, CUBN, ADGRE2, MED25, ZNF560, ANXA10, SDAD1, KRT18, GBE1, MUC4, NAPEPLD, ARID1A, NBEA, UTRN, CNTNAP3, RASL10A, ALMS1, APPL1, OR7A5, RIN3, KCNH6, DSPP, KRT36, DLGAP5, PRR12, LRP1, DRD4, EFCAB10, CDC42BPA, REV3L, STUB1, ALDH16A1, CXXC1, GCNA, ZNF773, GOLGA8S, COL6A1, FATE1, DSG2, YEATS2, RTP4, SLC19A1, HAVCR2, ETAA1, JAG2, C9orf85, DENND5B, DEXI, ATXN3, PRKD2, DMRTA2, MICAL2, FOXE1, ABCB1, KRTAP10-2, ADAMTS9, DAAM1, SYT6, RIMKLB, COL13A1, HSPB2, PMEL, PRAM1, KRTAP5-4, FAM186A, ACSBG1, CLK3, GOLGA3, ZCCHC2, DNAH11, FHOD3, IFT140, NUS1, ANKRD36, NFKBIZ, FBXO15, ZNF729, CAPN11, NOXA1, KLHL40, MYO7B, HLA-DQA1, SHC2, CEP290, RABGGTA, ZNF284, OR8U1, SKIDA1, PHGR1, HLA-A, SEC16A, KRTAP5-3, EVL, AGAP6, GNAS, PPIL2, ZNF414, SPRN, SPATA31H1, BTN1A1, FCGBP, CCDC34, MCC, PCK2, NKX2-3, ANKRD17, BSG, CAND2, PCNT, FAM181A, DOCK6, CYP4F22, AKAP12, TULP4, CEL, DCAF8, LRRC24, COL28A1, NINJ1, IL9R, GYG1, CENPB, AHSA1, ZNF563, KRTAP5-5, MRPS21, STAB2, RHOXF2, CD160, TBC1D16, ARX, ITGA8, PCSK7, NSRP1, GDPGP1, NR0B1, GP1BA, NFS1, SLC6A20, NCAPH2, ALDH1A3, GZMM, BRI3BP, MYOCD, BMP6, GCAT, NDUFS1, FAN1, ITGA2, VPS35L, ATP4A, LIPC, IL33R, NUP214, DSP, HLA-DRB1, GALNT11, ZMYM6, PLCD4, CD93, R3HDM2, KRT84, DHTKD1, LRRC9, LPA, RNASET2, ROBO4, RYR1, ITGA3, KIAA1549, SLC30A7, ADGRL1, TCP1, SYNGAP1, ESX1, ARID3A, IBTK, OR2T8, ARHGAP30, KDM3B, FANCA, TMEM247, TRMT61B, AMOTL2, RNF17, BICC1, UBC, P2RY2, SERPINB1, SLC22A6, COL6A2, DCHS2, FBXW10B, DOP1B, TNRC18, PRB1, GID4, KCTD8, DCAF8L2, DMWD, CFAP46, LRRC47, C2CD3, BRAT1, CHMP6, HELQ, CNOT2, VPS33B, BTN3A1, ITGA4, FARP1, ARHGEF40, TMCC3, B4GALT3, VPS51, SSTR1, ZYG11B, CAVIN3, CLEC1A, SNED1, OGFR, HYAL4, PLXDC1, ATOSA, PTPRJ, ZNF66, BRI3, EFCAB7, OR4N4, CIAO3, DNAH14, ARHGAP29, GRHL3, TNS4, HTT, CDC42BPG, EML2, GRK6, KYNU, CLEC18A, ILF3, SYPL2, PM20D2, CATSPER2, HTR3D, OR2T34, CDKL2, ITPKB, ZNF835, KRT6B, CHID1, IL4I1, MLC1, MRPL52, MPDU1, MYT1, OLFML3, PRR11, CD163L1, PLPPR4, FOXD4L1, NMUR2, PCDHGA7, FIRRM, ABCA8, OR51T1, HPSE, ETFB, TRIOBP, PTPRN2, RTEL1, SCNN1D, FAM227A, MFSD12, SLFN5, CEACAM6, PCGF3, RPS6KB2, TCHH, EYS, HPS5, C19orf25, TPSD1, DLX6, CLCN2, GOLGA8O, ARSD, RNF26, GRB7, CCDC136, TMEM268, PDX1, OCA2, CEP192, JMJD4, AOC2, CNOT12, CRYBG3, GPSM1, C10orf53, OR2T2, OAF, ESAM, PLCH2, ZNF157, NBPF10, MEPCE, MYH13, RFX8, LOXHD1, H3C8, TAL1, ZNF784, ATM, ZNF69, BARD1, H2AC17, DLG2, USF3, ADAM17, SHFL, VASN, ZNF461, SIGLEC14, LIPH, PCLO, TEKTL1, WDR37, ARHGEF5, CDK11B, PLXNB3, CCP110, MPHOSPH10, PCDHGA9, CLU, ERBB4, ABCG2, NR1H4, ADGRA1, AMZ1, LARP7, PLCE1, LRRC37A2, PDZRN4, DAAM2, SLC25A13, GAS2L1, ESCO2, COL27A1, CENPO, APOE, PATJ, OSBPL5, RNF169, KCNC3, SLC37A4, SH3BP5L, SRGAP1, DMRT2, SLC9B1, WEE1, ERICH6, CPNE3, IL16, MEGF9, HERC6, PABPC3, CCDC106, CETN2, BEND6, NTRK2, EHBP1L1, DECR2, TTYH1, ZDHHC11B, CENPE, ZNF708, HIVEP1, RPL7A, CLIC5, COL6A6, KANK3, GUCY2F, AGAP3, ANKRD30A, PRAMEF10, PILRB, SLC27A3, BACE1, CITED1, KRT86, OR5M3, PMS1, ZNF709, EIF3J, MDC1, OTUD4, SPEG, FBXO16, SERPINA5, ZNF549, DNAH1, GART, ZNF432, ARID1B, GAREM2, DIS3, HBQ1, ADGRV1, HLA-B, CLEC18B, TMPRSS9, NBPF15, FCF1, SLC33A2, ADAM29, HTR3A, MUCL3, VIL1, SEPTIN7, RPRD2, POM121, TRIM49, TAS2R10, VEZF1, NYNRIN, ZNF429, RBM10, RNF25, GALP, GMPS, TBCD, OTOF, LSM11, ALDH1L1, OR8D1, IGSF22, KCNH4, OXSR1, CHRNG, LRTM3, RAP1GAP2, MIA3, KLF7, PSMB2, POU3F3, MUC17, NYAP1, TIMCC, DISP1, SPEN, KDM6B, TMEM88, RECK, NIT1, TXNIP, OR4A16, WIZ, UBA6, NUBPL, INF2, OGG1, FAM149A, CLN8, EXOC1, CRNN, HLTF, DCHS1, NR4A1, PDE4DIP, GOLGA6L4, ADAMTSL1, DCDC1, TPSAB1, PKD1, ZFP92, SEMA4A, OBSCN, VCX3B, ARHGEF17, POTEH, GRM5, TPTE, IGSF8, KRTAP4-5, MYT1L, MUC2, SLC38A6, RPGRIP1L, CHEK2, ATP2B3, LRRC3C, BTN2A2, STRIP2, MUC1, ZNF571, CDRT15, HEATR9, MYLK2, TSPY8, RHPN1, SYT5, RNF186, LTK, FDXR, PYGB, PRKG2, BPNT1, GOLGA6L6, FOXO6, CCDC183, KIF26B, NELFE, ARHGEF37, ENDOV, NBPF14, KRTAP4-11, IGFBP3, ZNF846, NOAZFP, ZNF142, TPTE2, MYO18B, NACAD, ABCC8, RAB17, DST, HNRNPAB, SMAD6, ZNF93, IL12RB2, HRC, RPTN, CLCA2, LOC102724197, AMBRA1, MYO5B, TRMT10A, FN3K, RAB8A, GOLGA8H, PRIM2, MYRFL, CACNA1I, CHGA, TMPRSS13, KIF12, MUC8, NKX2-4, DNAH12, ALG8, RNASE3, ESR2, MUC21, H4C6, ZNF141, MFNG, ZNF707, HRCT1, PCDHB1, ZNF254, ASB15, BICRA, FAT4, GJA8, HNRNPUL2, PLA2G4E, PRAMEF4, HTRA3, CHCHD10, RIMBP3, SNAP91, HIF1A, KRTAP10-6, FLAD1, TRAK1, IL32, ABCD3, PPP1R13L, NPIPB6, CCDC73, CNTN5, TAS1R2, PCF11, ERMARD, ZNF664, CIMAP1D, GOLGA6L10, SCGB1D1, ODAD2, ABCC12, GLCCI1, GPC5, DUOX1, PPM1D, HIP1, ANO9, CLSPN, VCX, NR4A3, HEATR5A, CLDN16, TEX15, ALPP, ZSWIM6, LIF, UBE2O, ARHGAP26, DMBT1, UROC1, DENND3, TGOLN2, ADH6, U2AF2, CIZ1, RP1L1, FSTL5, CDON, GHR, LCN2, E2F2, LCP2, SATB2, OR2F1, TRPA1, GOLGB1, ESRRA, MKKS, MTRES1, NTRK1, FADS6, ALK, AR, AOC1, CDH7, SAXO2, GPALPP1, GALNT6, ATXN1, KCNK17, ZNF626, CSNK2A3, ABCA6, TDRD15, ROCK2, TXNDC2, WSB2, DNAJC30, SPAG17, SLC26A9, LINS1, COG1, NOBOX, CSF2RA, DNAJC24, MMP3, RHBG, KATNA1, MSH6, CCDC30, CDYL, ATG2B, EPG5, ECD, SUCLA2, SLC27A6, CLSTN3, SORL1, ZZZ3, FBXO47, SORBS2, ALG2, MRPL38, CD209, ANO3, LAMA3, TIAM2, NCOA5, TFR2, DPP7, QRICH2, C3orf49, HNF4G, OR2J1, ABTB2, ZDHHC11, SH3PXD2A, CD1A, ATP8B4, CPZ, PDE6B, ZNF749, NID1, REV1, SLC6A13, ZAN, OR10V1, ICOSLG, CDAN1, ASPN, SRRM2, CLIC6, CCDC66, MECP2, CATSPERD, CHTF18, PRAMEF1, ZNF415, MSL2, TKTL1, ATG9B, ZNF557, BNIP2, DNAH17, ZNF257, SLC45A1, ULK1, FBN2, FOXD4L6, SIGLEC8, PCDHGA2, NTRK3, SLC6A3, MFF, DLC1, GDNF, NAV1, EXOC6, KRT4, PITPNM1, KLHL27, PRB2, PAM, PNISR, POGK, RNF19B, ZFP36L2, NLRP13, JMJD8, PSAPL1, ZNF385D, UNKL, CD14, GPRC5B, ZNF343, RBMXL3, OPN1MW, ZNF610, HDDC3, GAL3ST4, MYOM2, RNF128, UCHL1, ZNF335, UNC5C, LRRK2, RNF213, PPARGC1B, DSEL, ZSCAN20, JMY, NCAN, MED12L, PTPRQ, SETD1B, DNAH10, ID4, TRIM59, KCTD18, TUB, PRSS23, BRD3, PLXNA4, MYH1, TMEM131, ANKRD11, PLEKHH1, CYP4F3, STAT6, GABRP, ZNF44, PSAT1, ASZ1, KRTAP5-7, TXNDC5, GREM1, ERVW-1, KIF5A, ERBB2, NKAPL, SIX1, ZNF816, AK2, MAGEE1, IQCE, LYST, PEX5, EXO1, KBTBD11, FOXD4L3, MASTL, ZXDC, TAF4, ZCCHC7, RBFOX2, PRDM13, OR2T11, LIG4, ABHD8, SPOPL, PRB4, URI1, CD248, ALPK1, HRNR, ERCC3, HTR2B, RAD54L2, HUS1, SERPINA6, FLG2, RPP30, CAMKMT, NAV2, ZNF71, UMODL1, RRP12, P2RX6, FLNC, NKX3-2, POM121C, CDH19, LAMTOR5, RBBP8NL, CMYA5, ATG4C, TTC6, STOX1, GAGE2A, KIF14, RHOD, ZNF543, DHX34, SHROOM2, NBPF6, SRP68, RAB33B, ZNF513, ATXN7, SUSD2, KANK4, MYO9A, CEACAM16, MSANTD3, GOLGA6L1, MACROH2A1, KRT25, TBC1D23, POU2F1, NACA, KRTAP24-1, MTMR4, EGR2, CRYBB3, CALHM3, B3GLCT, CYB5R2, KNL1, ZIC5, NR3C2, LMTK2, BTBD2, ASAP2, DDX55, LILRA6, FASTKD5, RRBP1, CTNND2, GOSR2, SETD5, DOCK8, SMC4, FLNB, AHNAK, SLC9C1, CMTM8, SELENOV, NPIPB11, EVI5, RWDD2B, UNC80, MYL6, EOLA2, TTC16, PPL, TTLL9, SCAF11, ANGPTL5, HEPHL1, STK11IP, FRMPD2, SP8, ZNF41, GOLGA8T, LILRB5, LAMC3, HTR1A, CFAP53, CUZD1, CATSPERT, POU6F2, NFKB2, TRIM65, DRC11, MTR, SHANK3, LRP5, GOLGA8Q, NBPF20, CDC42EP1, PCSK5, HERC2, CCR9, DRD5, TAF15, NPIPA1, ZKSCAN4, PSORS1C2, FMOD, ADAM23, SPATA9, ROM1, NCOR2, NPIPB5, PHLPP1, WDR97, CRYAA, CHST15, ORC6, LRRIQ1, ATAD2, USP39, KRT9, HAPLN4, OSBPL11, R3HDM1, IGFN1, HOXC12, ADAMTS15, MRPS22, DNAH9, BAIAP2, MUC7, FAM47A, TNFAIP2, BLOC1S3, ZNF33B, LATS2, SLC22A17, MYO9B, PKP2, IGFLR1, ACAN, FCRL3, ADAMTS6, DEAF1, MAGEB1, USP38, TNFRSF10C, TRIM45, STK33, DNM1L, TENT5A, DNAAF5, TUSC1, KCNN3, GPR179, PPP1R9A, SGCB, SIGLEC11, NCF1, RPGR, UGT1A8, HOXB9, LBP, GDF7, CCDC57, KRTAP10-7, NBPF9, DENND2C, EGF, KCNK6, RBM11, MUC6, OR4B1, OR4F17, ATRX, MAFA, C10orf71, PGAP1, KMO, HMX2, ADGRA3, B4GALT4, CR2, JPH2, NOX1, PCDHA13, PRAMEF2, GTF2E2, APOL1, PLS1, TMC1, GOLGA6C, FGFR1, QTMAN, BTBD7, ADCK2, BOD1L1, DENND11, GRK5, DGAT1, HLA-DRB5, TLN2, NLRP14, GREB1, SYNE1, ERAP2, OR11H6, KRT6A, TUBGCP6, IFNL3, HSF1, ADGRG3, GOLGA8F, ZNF726, DSG4, CCDC40, ANKRD12, PCDHGB3, PCDHA8, MMP11, OR52M1, WNK2, OR10J1, GDF11, KRT10, DACH1, UNC13D, AHNAK2, FIGN, ELMOD1, TACR2, OR2T35, ERCC6L2, FRMD8, MAP3K15, F5, CCDC174, RMC1, PIEZO1, IL1A, PRR35, VARS2, PRDM12, VCX3A, FNBP4, PRDM9, NFIA, TAS2R30, VPS13D, LAMA4, CPSF1, REL, ARMCX4, ZNF318, TDG, ATP8B3, HIVEP3, ZNF850, KRTAP9-1, PWP2, MELTF, ZNF521, ALS2, USP36, ALKBH3, LNP1, RORC, APC, TMX2, LRRC37A, OR8U3, ZYG11A, KRTAP4-7, PRAMEF11, ZFP36, KRTAP5-1, PCDH15, KRTAP2-1, MLLT3, SDR42E1, SOX21, ZMYM2, UQCC5, GPRC5C, SSBP4, ZNF280D, GSDMB, AVEN, CLTCL1, HDC, GREB1L, ELP3, GLRX3, RGL3, MZF1, FAAP20, CNTNAP3B, GOLGA6D, CCDC177, TRIP6

Column: NIHMS753666-supplement-2.xlsx-p1271-GENE_SYMBOLS_CANONICAL
Genes (1390): PLXNB3, RNF186, PPIL2, UCHL1, FANCA, UNC80, CPSF1, KANK4, EXO1, GOLGA8M, ATG4C, DLG2, GZMM, ANKRD50, TMEM268, TRPM4, MUC1, MSH4, PHLPP1, DAAM1, RSPH6A, AHRR, CNTN6, CLEC1A, TM4SF18, ARHGAP26, FBN3, ALK, IL9R, HNRNPUL2, PRB2, PSAT1, FHOD3, FIGN, AKR7A3, OXSR1, ALDH1A3, CDH7, DNAH1, UBA6, PDE6B, SPDYE1, COL6A2, LRRC37A2, OR2T11, HNF4G, ZNF33B, AMBRA1, E2F7, OR2T2, NCOA5, PRR35, PNKP, SLC27A3, SLC37A4, BMP6, ZNF729, MMP17, DNAJC24, MUC20, TPTE2, AHDC1, CUZD1, MED25, PARG, NES, ATP8B4, ADAMTS15, NHSL3, ITPKB, ZNF708, SPATA31H1, KRT36, CFAP119, ZNF66, H2AC17, PCDHA1, AGAP6, ARHGEF40, MAGEE1, RIMKLB, CLDN16, RPL7A, GTF2IRD2, NBPF20, FRMD8, TCP1, SMC4, KIF26B, SHFL, TDRD15, SHISAL1, TDG, FASTKD5, NID2, TXNIP, PRAMEF10, LRRK2, MYOM2, HERC2, BTN1A1, CUBN, ALDH8A1, GPD2, EFCAB10, MDC1, HLA-A, HDC, RPGRIP1L, MRM3, ZNF709, KRTAP5-3, ESAM, GREB1L, GDF11, SNED1, MASTL, KCNH4, GPR179, FAT4, IL33R, DUOX1, DRC11, GTF2E2, COL6A6, SLC6A13, ADAM17, NINJ1, DMRTA2, KCNN3, SEMA4A, NUBPL, CALHM3, SDR42E1, FETUB, RNF26, IQCE, TBC1D23, NFS1, PODNL1, DRD4, LRRC24, FSTL1, UQCC5, ROCK2, GRB7, RMC1, GFRA2, NOX1, NUP188, OR10V1, RBM47, ALG2, C3orf49, HSF1, VPS33B, C2CD5, ERBB2, LCP2, KDM3B, C4orf50, FBN2, TMEM131, HPSE2, APC, AOC2, UNC5C, DEAF1, SUCLA2, CCDC174, NAV1, GAGE2A, OR2F1, U2AF2, FAM186A, OR8U1, ATP6AP1, SLC26A9, ZNF549, CFAP46, RNF19B, GLRX3, VPS13D, RPRD2, RBM10, ABCA6, JKAMP, VEZF1, MYO1A, TTBK1, PHGR1, NDUFS1, PLEKHH3, GOLGA6L6, ARMCX4, NR3C2, RBFOX2, CYP27A1, UNC13A, TACR2, ERICH6, BICRAL, CCDC34, LHFPL5, SDAD1, NSRP1, TRIOBP, KRTAP4-7, MAP3K15, B4GALT3, POU3F3, DNM1L, OR2J1, TRIB1, SLC25A13, DOK7, ATP9A, MKKS, TTLL9, USP36, KRT18, ADAMTS9, CAVIN3, PSMB9, IGFN1, RBBP8NL, KRTAP5-5, KIF12, ABLIM3, KRT4, DSP, TULP4, ROBO4, IDE, CDC42BPA, STK3, IBTK, HSD17B4, DUS1L, DSG4, R3HDM1, CYB5R2, MYOCD, SUSD2, VCF2, NBPF10, GCAT, TCHH, PRDM12, FCRL1, SPOPL, LILRB4, CD14, MSH6, DOCK8, QRICH2, ZNF254, PCDHB14, LMTK3, MUC4, ZNF90, AKAP12, DENND5B, KRTAP10-2, ZNF844, GOSR2, ZNF229, PDZRN4, ABHD8, LRP5, NACAD, OCA2, RNASET2, SMAD6, ABCA8, ARID1B, VCX3A, SRGAP1, ZNF784, TMEM88, RTP4, CEP78, MTMR4, DLL1, KRT9, GOLGA8O, KANK3, TNS4, SLC26A11, ZIC5, CCDC66, CDH19, ZNF44, REV1, ZDHHC4, JMJD4, HERC6, M1AP, KRTAP4-11, ZSCAN20, SLC12A2, EIF3J, MPHOSPH10, TPSD1, SYT6, PKD1, C9orf43, CRELD2, ABCC12, ZNF623, BACE1, GAL3ST4, KRT25, GOLGA8Q, APOF, ZMYM6, LCN2, OR8D1, NYNRIN, KRTAP5-1, MYL5, FLNB, ARID1A, DSEL, NPIPB6, KRTAP4-5, CD1A, KDM6B, EVL, NKX2-4, IGSF22, RHOD, B3GLCT, LMTK2, NFIA, NBPF15, MSL2, TBC1D3C, KIF5A, PABPC3, SERPINA6, HLA-DQB1, DNAH10, GPC5, DNAJC30, EPPK1, OBSCN, ITGA2, SLC4A9, GFI1, DPP7, OPN1MW, PCF11, ZNF157, CFAP53, ESX1, PPL, ZNF100, ARHGEF5, EML2, FOXO6, POU6F2, NOA1, THBS4, HPS5, TRIM65, FLG2, PEX5, GPRC5C, LPIN3, ZNF236, KRT77, TKTL1, GRK5, DCANP1, ARVCF, ZNF850, ACAN, PRAMEF4, KRT10, ESR2, GCNA, MACROH2A1, PRKG2, CNOT2, ZNF93, FOXD4L3, AASS, TTC29, FAM47C, CLU, TARBP2, UBXN1, TTC38, POTEH, VCX, SIX1, TAF4, EGF, GLCCI1, BAIAP2, SORL1, PPP1R9A, MRPS22, ATM, PSAPL1, NCAPH2, TAS2R10, TTC6, FBXW10, FAM227A, ADGRE2, RORC, ECD, HTR3D, GP1BA, NOBOX, CCL4, TBC1D16, CYP4F22, CIZ1, DHFR, CHGA, UNC13D, RPS6KB2, SACK1E, RNF17, MUC5B, STRIP2, MYO5B, PCDHGA9, WBP11, CMYA5, STUB1, FCF1, GAREM2, TPRX1, BRD2, YEATS2, RADIL, ATN1, KIF14, FBRS, KRT15, PCDHA13, B4GALT4, IGFBP3, LRRC37A, SORBS2, MUC6, DYNC2I2, PRDM9, DACT2, ZCCHC2, COL28A1, CEACAM6, RPTN, PTPRJ, ALKBH3, HIP1, GOLGA6L10, EXOC1, CEP192, PYGB, FOCAD, ZDHHC2, SCAPER, CHEK2, NOAZFP, PRAMEF22, SBSN, CYP4F3, PM20D2, NELFE, SAMD1, DNAH9, ZNF580, SH3BP5L, ZNF563, PRELID1, RAB33B, ADCK2, OR10J1, PRB1, HTT, TYRO3, NBPF12, IGSF8, ALPP, EFCAB7, MAFA, GAB2, ANKRD30A, CCDC177, ARAP3, ZNF626, FADS6, FAM120B, DHX34, SPINK7, MECP2, ZNF345, TAS2R30, HUS1, SCYL1, ALS2, GYG1, TMPRSS9, LIAT1, ITGA4, GID4, NCAN, HLA-DQA1, DMRT2, GPR63, SORCS3, RPGR, ZNF20, MYRFL, ZNF816, LIPC, GOLGA8N, CLSTN3, ANO3, TLN2, KRT86, SELP, DRAXIN, CCDC183, NR1H4, ANAPC2, SLC6A20, MSANTD3, COL12A1, EP400, ZNF257, FUT3, EPG5, ERMARD, GREM1, TFR2, SARM1, HELQ, STK11IP, PNISR, SETD5, MUC2, GOLGA6C, CNTNAP3B, SLC38A6, EGR2, JPH2, GALNT6, CAND2, IGFLR1, ADH6, STAG3, SERPINA5, CCDC57, MRPL38, RNASE3, ZNF280D, LATS2, WT1, ZNF141, TMCC3, DCAF8, DOP1B, TUBGCP6, FAM149A, FCRL3, FAM50A, AR, KMO, NUP214, GIMAP7, TTC16, TNFRSF10C, ALDH1L1, TBP, NADSYN1, LRRC47, AMOTL2, TRPA1, SP8, OR4B1, MUC21, SLC30A7, POU2F1, P2RY2, PCDHGB3, CDC42BPG, TNFAIP2, MEPCE, ERBB4, POM121L12, DDX27, MELTF, STK4, CD209, TMEM175, KRTAP10-6, ZFP36, NR0B1, ROPN1, ERMP1, MMP3, CCDC166, ANKRD11, ALG8, NKAPL, RTEL1, PMS1, JMY, DGKQ, ZBTB39, OR11H6, FRAS1, WEE1, ZNF610, HIVEP1, RHPN1, ZXDC, C10orf71, ORC6, MTR, ZNF343, ZAN, OR4A16, R3HDM2, CHID1, SEPSECS, HPSE, DSG2, ARHGEF35, HLA-C, GDF7, CNOT12, PCDHB4, SLC44A5, BRI3, KCNK17, TRIM49, GOLGA8S, OR10A2, NLRP13, ITGB6, SETD1B, DEXI, FAAP20, ZNF846, SNAP91, TMEM130, CCDC30, PP2D1, HTR1A, CPZ, PSMB2, UTRN, NTRK1, NFASC, PLCD4, LPA, TMPRSS13, CIMAP1D, MYLK2, OPA1, OR7A5, OGG1, CIAO3, SLC6A19, DIS3, SKIDA1, GAS2L1, KRTAP10-7, GUCY2F, PKP2, ERVV-2, CCDC136, RIN3, MYH1, ARHGAP29, ANKRD36, FAM47A, FOXD4L5, XYLT2, HEPHL1, TAS1R2, ITGA8, KLHL40, PILRB, GALP, LNP1, SLA, ERCC3, BTN2A2, TPSAB1, ADGRV1, COL13A1, OR2T8, CEACAM16, CD160, NEFH, KCNH5, IL17RA, ZNF707, ETFB, NOP9, ASB15, AVEN, MYH13, FLAD1, SIGLEC11, SEC24C, RPL14, ATXN1, STAT6, FDXR, CD248, HAS1, CEL, NTRK2, KYNU, WIZ, PITPNM1, BRD3, SOX21, CLTCL1, KCNC3, CAMKMT, TTN, NAPEPLD, PTPRQ, ANO9, GBE1, WDR37, SLC22A17, ZYG11B, SPEN, CASZ1, MYT1, OR4N4, ST6GALNAC1, ZNF284, CLEC18A, ZNF318, KCNK6, HLA-DRB1, GDNF, DLC1, LYG1, DNAAF5, HSPB2, CDH22, CDRT15, OR52M1, ASAP2, GOLGA8A, TTYH1, KLHL27, COL27A1, ALMS1, BICC1, CCDC73, COG1, RECK, COX19, FLNC, FCGR2A, ANXA11, KIAA1549, NOXA1, SERPINB1, PGAP1, HOXB9, PRAMEF11, FSTL5, FOXD4L6, GSDMB, ZNF571, BNIP2, ZNF432, SPAG17, SATB2, LTK, GPSM1, TRMT10A, CSMD3, ZNF513, NMUR2, MUCL3, SYNE1, ESRRA, PRG4, ERVW-1, ZNF414, CLEC18B, HIF1A, PRIM2, NBEA, TEX15, ATOSA, ZNF385D, ZNF142, SELENOV, ITGB7, PLCE1, EXOC6, RAE1, DENND11, AGAP5, AOC1, GALNT5, OR2T35, INF2, RALYL, SYNGAP1, LYST, CENPB, HYAL4, CTNND2, KRT6B, PRKDC, TAF15, SLC22A6, SGCB, RWDD2B, MED12L, GSPT1, PLXNA4, ATRX, GTF2IRD2B, H2AC6, CATSPERT, PATJ, PRAMEF2, FIRRM, KCNH6, KRTAP9-1, REL, CRYBB3, RABGGTA, LRRC14, PRKD2, HLA-B, TRMT61B, CDC25B, FGFR1, FBXO15, SRRM2, SRP68, BEND6, PLIN4, MRPS21, CNTN5, BLOC1S3, APOE, IFT140, PCK2, NPIPB11, CAPN8, DECR2, MLXIP, PSORS1C2, STAB2, ATXN7, ZFP57, ERAP2, CCDC82, PCLO, LAMTOR5, HRCT1, MFF, AHNAK2, SIGLEC8, ZNF354B, DNAH6, ADGRL1, PRDM13, CENPE, NLRC5, EFCAB8, MYO18B, ZNF335, RIMBP3, PLS1, ATP4A, SLC26A6, PPP2R1B, ZNF71, ERMN, DLX6, ZNF521, HTRA3, HRNR, SLC9C1, KRTAP10-1, APPL1, SF3A2, SCAF1, CLK3, ELP3, CLCA2, CATSPERD, MYO9A, MLLT3, MUC17, DNAH11, BPNT1, ILF3, PPARGC1B, IL12RB2, EIF2B2, ODAD2, NPIPB5, MAGEC1, PLXDC1, DUSP1, KIF13B, ITGA5, ANKRD12, PNPLA3, RNF128, REV3L, ART4, FARP1, MCC, IFRD2, ZNF726, PJVK, RAP1GAP2, GJA8, TMX2, HLTF, BRI3BP, ZSWIM6, ADGRA3, CACNA1I, GOLGB1, RNF169, PLPPR4, GRHL3, KCTD8, PRSS23, FRMPD2, MS4A6A, NFKB2, PPEF2, NFAT5, TUB, IL1A, RSPH1, OR2T34, RANGRF, DLGAP5, PCDHA8, ATAD2, CXXC1, TBCD, LTN1, GDPGP1, OLFML3, HRG, NTRK3, MTRES1, KBTBD11, MUC8, HIVEP3, GART, KRT39, DISP1, DNAH17, PTPN21, DHTKD1, HS3ST6, CHST1, KATNA1, ZYG11A, CECR2, ABCG2, MYH9, IFNL3, P2RX6, VPS51, PCDHB1, PDGFC, FBXW10B, GPRIN3, MPRIP, CSF2RA, MMP11, PLEKHA4, ABCC8, ASPN, DENND2C, LAMC3, UROC1, PDYN, ZNF69, ANKRD17, SPRN, DAAM2, EOLA2, TIAM2, CLIC6, KRT6A, RFX8, C1QTNF4, CD93, NBPF6, PIEZO1, NKX2-3, BOD1L1, CACNA1A, USP54, PCDH15, SHANK3, OTUD4, TAL1, ASZ1, SPATA9, MUC16, NYAP1, BSG, LAMA3, ANGPTL5, UBC, VIL1, LRP1, ALDH16A1, RBMXL3, CD163L1, MICAL2, KRTAP5-4, SHC2, KRTAP5-10, UBR1, GOLGA8T, ZNF749, LILRA6, IKBIP, PLEKHH1, DMBT1, TXNDC5, MFSD12, CRYBG3, FBXL6, HNRNPAB, UGT2A3, OR51T1, OR2AK2, PDE4DIP, SYT5, IL16, UBE2O, MAGEB10, DCAF8L2, SIGIRR, H3C8, ZDHHC11B, HEATR9, LARP7, OSBPL11, E2F2, TRIP6, LRRC9, KRTAP4-8, TRANK1, KRT84, NPIPA1, NR4A3, FBXO38, DMRTC2, LCOR, NKX3-2, IGLL5, PRB4, VCX3B, HOXC12, VARS2, PRR12, MUC12, COL6A1, COL18A1, POGK, SCGB1D1, SUSD1, ZFHX4, FOXE1, CR2, GREB1, BICDL2, SHROOM2, ID4, CMTM8, GOLGA8H, LRTM3, SPEG, IL4I1, LRRIQ1, BICRA, CLSPN, DGAT1, TUSC1, FAM181A, NID1, AGAP3, URI1, LSM11, OGFR, DDX55, NUS1, MPDU1, TMC1, UGT2B15, LAMA4, UGCG, MRPL52, TXNDC2, ATXN3, AP3D1, PCDHGA7, ZFP28, DOCK6, PLCB3, OR4F17, ABCD3, APOL1, ZNF423, ZZZ3, ACOX1, HLA-DQA2, MFNG, USP38, FOXD4L1, RBM11, OAF, PRX, ZNF395, UNKL, ZNF461, RAD54L2, GMPS, SIGLEC14, PCSK7, ELMOD1, PRAM1, ATG9B, ACSBG1, RHBG, AMZ1, GRM5, C2CD3, USP39, LRRC3C, CATSPER2, CRNN, CHRNG, ARHGAP30, USF3, FNBP4, ZNF543, KNL1, AHNAK, TRIM45, NCOR2, SLFN5, CLIC5, EXTL3, ARHGEF37, DACH1, ALPK1, BUB1B, ZFP92, ARSD, TENT5A, ZNF429, ZNF697, RP1L1, ITGA3, OR8U3, ZDHHC11, HAPLN4, TRIM59, MAP2, SLC33A2, TEKTL1, ATP9B, CSNK2A3, MIA3, CDC42EP1, ARL8B, MAST4, MYT1L, PDX1, LBP, DMWD, WNK2, RRP12, GOLGA8F, HRC, ZNF557, AHSA1, BARD1, BTN3A1, LOC102724197, CAPN11, ZNF205, FCGBP, F5, ROS1, SCN4A, GALNT11, DRD5, ATG2B, ABTB2, CETN2, EHBP1L1, CDK11B, RPP30, RNF25, ZKSCAN4, JCAD, VPS13B, RYR1, H4C6, CDHR5, HBQ1, CCDC106, MUC19, IL32, SSTR1, SLC27A6, GOLGA3, GHR, MEGF9, KCTD18, CHCHD10, NCF1, KLF7, NFKBIZ, DCAF8L1, KRTAP24-1, TMEM247, TIMCC, SAXO2, STOX1, SLC45A1, ARX, CTR9, ARHGEF17, HEBP2, ULK1, GOLGA6L1, CPNE3, WDR97, CCP110, ADAM29, HLA-DRB5, NLRP14, CTAGE8, PSMF1, GOLGA8J, ETAA1, GPALPP1, LIPH, LIF, ZNF835, DSPP, PMEL, PCDHGA2, PTPRN2, TGOLN2, DZANK1, FBXO47, SCNN1D, OR5M3, RNF212, CLCN2, PWP2, CRISP2, CHAT, RGPD3, HMX2, USP17L18, LINS1, RHOXF2, GOLGA6L4, DUSP29, CENPO, OSBPL5, FMOD, BCR, MMGT1, ASB10, ESCO2, PTPRU, ZCCHC7, POU2AF3, POLR3A, IVL, MZF1, DCLRE1B, VPS35L, GRK6, PCDHB7, ZMYM2, BRAT1, CCR9, FLVCR2, KRT3, CNTNAP3, DCHS1, TRPV3, IQSEC3, HTR3A, KLHL10, HAVCR2, MLC1, SLC9B1, SIN3B, RASL10A, EYS, PCDHB2, HTR2B, KIF1C, GOLGA6D, BTBD2, TEP1, ZNF664, MUC7, ALOXE3, RGL3, ABCC3, ANXA10, KRTAP5-7, GABRP, PRR11, ADAM23, C14orf39, ARHGEF10L, SLC22A12, ABCB1, CLN8, SNX13, MACF1, CDKL2, CHMP6, SYPL2, IFNA7, JAG2, DAPK1, DENND3, ZNF41, MYO7B, UMODL1, ZNF479, NAV2, SLC35G5, ROM1, AMN, FN3K, SLC5A6, TPTE, FLG, FBXO16, PRR21, ZNF560, PPP1R13L, ZFP36L2, SH3PXD2A, ARID3A, PRAMEF1, SCAF11, PPM1D, ABCA13, PLAA, PAM, FATE1, SSBP4, CDAN1, FAN1, CDON, ZNF415, ZNF419, ZFHX3, VASN, SACS, ATP2B3, PCNT
